Paper: PMC11418153
Source: Rummagene, which extracts columns of genes from supplementary tables. Genes are given as human symbols even where the study used another organism, and not in the table's order.

Column: mmc1.pdf-8-TOMM70
Genes (6): TOMM20, TOMM22, TOMM34, TOMM40, TOMM7, TOMM70

Column: mmc1.pdf-12-ISG15
Genes (10): CCL2, CCL5, CXCL10, CXCL2, IL18, IL1B, IL6, ISG15, TNF, TOMM34
